Source: Rummagene, which extracts columns of genes from supplementary tables. Genes are given as human symbols even where the study used another organism, and not in the table's order.

Genes (718): CLCA2 BCL6B TMEM144 PTHLH GAS2L1 CHD7 COQ7 IGFBP1 FAIM2 SMAP1 WDR83 TCP11L2 TGM2 FZD6 BDKRB2 S1PR1 DKK1 CCN4 LARP4 FGF14 TRIQK CCL2 MTAP RANGRF ZBED4 RBM47 KRT81 TAPT1 IL27RA PLAAT4 SPINT2 ATP6V0E2 ARRDC4 ARID3B DRGX FRG1 RAB39A ADCK2 COL18A1 TMEM204 NRAS CACNA2D4 PAQR4 MC5R RGS16 COL2A1 CDK2AP1 EIF3B ADGRG1 GRWD1 TNFSF15 CASTOR1 GCK MKI67 MFAP5 ETV4 TEX14 CLEC14A TERT SLC6A7 NTRK1 KRT79 RNF122 MCRS1 LURAP1L TUBAL3 RGPD8 N4BP3 CITED2 SOCS5 CITED4 FUCA1 PTPMT1 TP53TG3D SLC4A8 TNFRSF9 APOBR KRT14 COL5A3 GGT5 G3BP2 MGP PREPL KRT8 STRA6 GYPC ADAP2 LDLRAD1 PIP4K2A PADI4 H3-3A CLDN7 DMBT1 SYT11 C10orf90 CLDN1 PLS3 SULF1 CTSS PSG7 CDH18 VAMP7 TRMT2A CEBPD NUDCD1 GPR39 TRUB2 SIMC1 LGMN RAVER2 CNOT7 MEOX1 SOAT2 NR1D2 STXBP6 PODXL CCL26 NMUR1 FRRS1L EEA1 CLDN5 C1D TTL PDGFD PTPN1 HAS2 LONRF3 PTPRE CEP170 HRNR SEMA3C DPP4 ACACB PKD1L1 BDNF PTGER3 EEF1A2 GXYLT1 B3GALT4 COL16A1 TSPAN15 PCDH7 CSF1R JAG1 PTPRQ TEX261 SP6 CEND1 MAP3K20 KATNAL1 HEY1 CXCL8 IL32 SYT15B TP73 ZC3H12A PDIA4 INHBB FAM135A CCNE1 ADGRF5 SPARC COL1A1 QDPR ANGPT1 CYP4V2 PRCD ISOC1 LRP3 RAB37 SPTB AKNAD1 SLC7A2 ADAM19 SAA2 RAD21L1 MCHR1 ZNF48 ZNF829 NRBF2 TRAPPC14 ELOA ATP1A3 SLC46A3 HLA-F TSEN15 CPA2 CYSRT1 GCHFR SLC8B1 COL17A1 ADRA1B ALG14 DRAXIN PTAFR KIT CLIP3 LAMB3 ZNF578 MAB21L2 OLAH G0S2 DYNLT3 C3AR1 RFX8 AMY2B TMEFF1 CTSW RP9 GRAP2 MACC1 BLK CYP11A1 FBXL17 FOSB PLPPR3 DEPTOR RFXAP PER3 MMP2 BRME1 IL15RA PLAU TIMP4 ATP9A GALNT11 ABCC2 LAMB4 SYNGR3 PTPN22 ANKRD30B ADAMTS4 RAPH1 BMF SEMA5A INAVA MMP15 ELOF1 RCSD1 ARVCF B3GNT9 IL2RB LRRC4 GPR162 SH2D1B DRD1 CSF3 GALC MPP7 MET SGK3 OTUD1 LGR5 FOXC1 F2RL3 CIT NSMF F11R RASSF8 SBSN DOK3 UCN2 SPIRE1 E2F1 PHYHIPL PRICKLE1 WDR1 POPDC1 STK40 EIF4E3 ALDH2 MAPK13 SLC38A4 PSG6 GPR132 GOPC HES1 ADAMTS1 CAPSL ANGPTL4 SYNPO2L PLPPR2 MED21 SLC40A1 STAG2 ACER2 SRPRA ST6GAL2 SLC18B1 RIBC2 SEMA3E C6orf52 CXADR CCNJ ADRA2A VIT ODAD2 TCEAL7 ITPRID2 CCDC85A COL6A3 SLC35D2 IL23A SNCA MARCHF10 TSLP CREG1 ABCC9 SERINC2 CROT NR2F1 SESN3 CALU CHRM2 TLR3 MYOCD UNC5B SERPINB2 NBEA LTBP2 CTHRC1 PNMA6A MEGF6 BHMT CST6 SLC26A4 GIPR RTN4R SFN WNT7B CFAP45 MUSK TNIP1 LYPD6 KRT34 KDM7A SCNN1A CCND1 STMN1 PDGFRL TOMM20 IGFBP3 TMEM45A CBX2 RASL10B GABPA IMPA2 BTG2 CRABP2 ZFP82 KCNK12 CYTH4 ZNF541 IRF6 C1QTNF1 SSTR1 STC1 LZTFL1 ITGA5 CHAD FAM32A KIF5C IL1RAP TENM2 IGFBP5 XKR9 ABCA7 SAMD10 CENPH NFIB PNMA8A SERPINA9 E2F8 VNN2 ZNF610 NYAP1 PDE1C IFI30 SEMA7A TRAPPC6A CCRL2 IL4I1 FXR2 TMEM156 CTAGE1 NGRN TMSB15A RAB36 DLGAP3 SNAI1 GCAT CAND2 ARHGEF37 FBXO41 RGS7 PYGO2 TMTC2 ITGBL1 TIGD4 C1QTNF2 ULBP2 SMKR1 CHADL FAT3 RND3 KAT5 TAF9B LTF APLN SBK2 C4BPB FHAD1 LPAR1 WDR76 GLS2 STS CEACAM1 TM7SF2 ITGB8 FGD4 ATP6V1B1 IL17B BMP4 PALM3 ERCC5 ZNHIT6 LAMA5 PTX3 TTYH3 RPTOR PCSK7 ARHGEF16 PDSS1 C3 PTPRC ODAD3 EFNA1 DACT1 S1PR4 SEMA3F ART5 SH2D2A CSF2 ZBTB12 CCDC80 C4orf46 GLYCTK ID1 CACNG4 HES2 NTN4 COL7A1 MBTPS1 PLPPR5 MAML3 PFKFB4 FAM168B RHEBL1 IL11 CASTOR2 TGFBR2 RFC1 RASA4 SEL1L CYP27B1 RNASE7 CSDC2 MCTP1 MYMX RHBDL3 SUSD4 FOXS1 KRT33B PRSS8 KLRC2 ACSL5 PPL HSD11B1 LAPTM5 ZDHHC11 COLEC12 SLC5A10 AP1S3 C14orf132 BCL2L11 TMIE PLLP PITX3 GDPD1 RAB7A TNFSF8 SPHK1 HLX FAM111B SAMD12 CCDC190 CATSPERT RBKS PSORS1C2 ALOX5AP MUC2 MSRA RCAN1 CORO1A RRS1 PITX1 TMEM200A LYPD3 FST GABBR2 TNFRSF11B C12orf57 KLHL9 MCFD2 JAG2 PGF ICOSLG DPYSL3 FBXO2 SAA1 LYPD6B AK5 MLKL MASP1 PDGFB FOLR3 DCP2 ARL1 TIMP3 VWA2 ADAMTS5 SCRN1 TMEM132A ZNF559-ZNF177 NLRP10 TMEM255A NHERF2 ZC3H12B SCML2 RIPOR2 CD82 KCND3 NRIP1 SLC45A4 ARMH1 ADAM8 LMBR1L CLDN14 TMEM229B PRR11 NACAD SERPINA1 GREM2 ASPNAT PTN GINS3 PLPP4 OXTR C1QL4 TSPAN13 GPRIN1 SOWAHD MIEF1 ZG16B WFDC3 TRIB2 RNF157 LIPG LRRN4CL YY2 DMC1 BANF1 EPPK1 SAMD3 DDX10 ACVR1C KRTAP4-8 MYB RIF1 ZNF12 RGPD3 MAMSTR RASGRP1 HSP90AA1 CSPG5 PLXNA2 GAS1 CPA3 GALR2 WWTR1 HGF NT5E LYSMD3 TGFB2 COL9A3 KRTAP1-5 MINAR1 PSG1 TMEM47 BOD1 SERPIND1 NTM ANKRD44 ARHGAP20 CDH1 HDGFL2 ARMCX2 ADAMTS14 PADI3 RBPJ MSRB3 CXCL1 KCTD9 IBSP DIO2 ACTG2 ARL13A COL5A1 RAB6B ZNF135 EPB41L1 NID1 SCAF1 MEX3D ATP13A2 MDFI PLEKHH1 COL4A2 PHACTR3 ABCC3 RAB3IL1 CYRIB RSL24D1 POLR3F GPAT3 ZNF718 ITGB5 OPN1SW ACOT12 CCNE2 GPR3 SPG21 SEC14L6 KCNJ8 NFASC SCN3A C17orf107 UNC119B CALHM1 BMP6 PPP1CC H1-10 LHX2 HAS1 NEURL1B NEK7 LRRC58 C6orf141 SOX4 SOCS7 E2F2 FPR1 LGI4 LY75 ANO9 HES7 TMEM65 FGF1 PARD3B FOXE1 ANK2 CMYA5 REPS1 RGN ISG20 CDH5 MYCBPAP KRT7 MRPL45 HLA-DOB TLL1 BUB3 KRT80 TMEM150C FAM217B AMER1 ITGA2B SLC31A2 KRT86 PRUNE2 MKNK2 NLRP3 PTPN14 CRK EBI3 PDCD6 SCG5 B3GNT5 ZHX1 TRMT9B PTPRU PDE6A RAD54L2 MKX BCL2A1 HOXA3 ARL4D CDK19 SCN9A DENND6B TULP3 UPB1 COL4A1 CDC42BPG HOXA13 DOK5 DAB2 PLEK2
Column: Data_Sheet_1.xlsx-Significant_DEGs_C_DOX_vs_I_DOX-ID
Caption: fold change vs. control. All primer sequences used in the study are available in **Supplementary Table 1**  Click here for additional data file

Genes (717): FGF1 GYPC PDE1C VWA2 TMEM255A NLRP3 RIF1 TLR3 EEF1A2 SEMA3F CXCL1 ICOSLG ADRA1B WDR76 ZNF12 ITGB5 LMBR1L RCAN1 PTX3 ALOX5AP ITGA2B ANKRD30B E2F8 STC1 SPINT2 KCNJ8 TEX261 INAVA ZBTB12 LZTFL1 LAPTM5 TIMP3 CCNJ LHX2 NTM ADAP2 BCL6B SEL1L CEND1 TMEM200A LGI4 TP73 ZBED4 TAF9B TMEM45A SAA1 G0S2 GDPD1 ELOA IL2RB NACAD KRT80 KCTD9 RAD21L1 RFC1 CLEC14A FHAD1 DOK5 TIGD4 BOD1 COL9A3 C10orf90 LRRC4 JAG2 BUB3 CLDN14 ATP1A3 KRT14 PSG7 SLC45A4 CCDC85A LAMA5 TMEM150C RGS16 REPS1 RRS1 PKD1L1 CHD7 RSL24D1 CEP170 PLPPR3 SAMD12 GOPC ODAD2 ARMH1 IRF6 FZD6 OPN1SW ATP6V0E2 PODXL LYSMD3 CORO1A SLC40A1 CCN4 RGPD8 TSPAN13 IFI30 TAPT1 SLC26A4 TLL1 CCNE2 H1-10 ABCA7 TTYH3 BHMT ACSL5 C1QTNF2 CRABP2 CSF3 MYB RAB7A SH2D2A MMP2 CLDN7 PDGFD KDM7A NT5E ZFP82 NUDCD1 OTUD1 TIMP4 ZNF718 MYOCD BDNF GGT5 JAG1 CREG1 FUCA1 SNAI1 MGP PDCD6 PTPRQ PREPL MEOX1 TTL ARHGEF37 PCDH7 GCHFR ADAM19 KRTAP4-8 FRRS1L ALG14 PFKFB4 RBM47 F11R EFNA1 GPR3 CITED2 SEMA5A NRIP1 ZNHIT6 PDIA4 FOXS1 MTAP DENND6B RNF157 CITED4 CALU RASA4 CXADR C4orf46 IGFBP5 ULBP2 TOMM20 ADGRF5 GPR132 SERPIND1 TCEAL7 MPP7 CDH18 NFIB FOSB WDR83 PHYHIPL BDKRB2 NR2F1 CALHM1 PDGFRL TRMT2A ANO9 CYP27B1 POLR3F CPA2 SULF1 CXCL8 RAVER2 FAM135A ZNF559-ZNF177 PLS3 RP9 DLGAP3 HAS1 SAMD10 DMC1 CCL26 ATP9A N4BP3 NID1 KCNK12 MCTP1 RHEBL1 CLCA2 RASL10B DCP2 PRICKLE1 SLC8B1 MAPK13 KCND3 GIPR ANGPT1 SLC4A8 EIF4E3 RFX8 FAM217B NR1D2 TENM2 BMP6 DIO2 IMPA2 MC5R KLRC2 TP53TG3D ERCC5 ISG20 TEX14 S1PR1 COL17A1 VNN2 SH2D1B ARVCF C3 LYPD3 MCRS1 ARMCX2 MMP15 ID1 COL1A1 CCND1 LDLRAD1 SLC46A3 TRUB2 ANKRD44 OLAH ITGBL1 IBSP FOLR3 LYPD6B CTAGE1 PDGFB RAB39A FXR2 CIT TGFB2 CYP11A1 SCML2 PIP4K2A UPB1 INHBB ZNF541 TSPAN15 PADI4 RANGRF HSD11B1 APOBR PTHLH NSMF C6orf141 ALDH2 COL7A1 CENPH CATSPERT DKK1 RAD54L2 ARL1 PTPRC NMUR1 SBK2 CMYA5 NEK7 BRME1 TNFRSF11B CDH5 GPR162 KRT34 TRAPPC14 GPR39 ISOC1 PAK6 C14orf132 ZHX1 C17orf107 PYGO2 PARD3B FGD4 CLDN5 GXYLT1 FBXL17 ELOF1 NTRK1 ARRDC4 LTF CST6 KRTAP1-5 ZNF48 PTPRE KRT33B MCHR1 GINS3 CDK19 TMEM229B CTHRC1 DACT1 PSG1 GPAT3 LRRC58 PSORS1C2 ACACB LAMB3 COL4A1 ZNF578 ITPRID2 STS SLC31A2 PLEK2 CSPG5 SEMA3C LAMB4 CCNE1 GAS1 FGF14 KRT7 ADAMTS14 MEX3D LONRF3 CEBPD AK5 TMEM204 LPAR1 ATP13A2 ZNF829 GCAT H3-3A PLLP MAP3K20 PTPN14 WNT7B BMF TGM2 DPP4 RASGRP1 IL1RAP DAB2 NHERF2 RIBC2 C12orf57 TMTC2 SEMA7A TERT TMEFF1 HES1 E2F2 SLC18B1 RCSD1 GRAP2 ADGRG1 PLPPR5 ITGB8 FPR1 KATNAL1 PLPP4 SLC6A7 F2RL3 QDPR LIPG RTN4R COL5A1 KRT86 DYNLT3 GAS2L1 DRD1 TMEM65 ATP6V1B1 BCL2A1 PER3 ABCC9 PRR11 RBPJ C1QL4 SERPINB2 MYCBPAP RGN PLXNA2 ADAM8 CDC42BPG DEPTOR ARHGEF16 PDE6A MFAP5 TM7SF2 KLHL9 SOAT2 LY75 PLPPR2 TRIQK APLN SBSN TULP3 ASPNAT SGK3 SYT11 CSF1R PTPN1 KIT BTG2 C1QTNF1 SUSD4 FBXO41 HES7 MKX PAQR4 COL2A1 CLDN1 ACOT12 MCFD2 SYNGR3 HDGFL2 S1PR4 CCDC190 PPL CHRM2 NRBF2 ZNF610 SLC35D2 SERINC2 HOXA3 SESN3 KRT79 ADAMTS1 COL4A2 ODAD3 COL18A1 WDR1 LGR5 CROT CACNG4 RHBDL3 SPIRE1 HRNR B3GALT4 BMP4 C1D MSRA RNASE7 MAML3 CASTOR2 IL32 SPARC GALC CYTH4 MKI67 GABBR2 STXBP6 MDFI AP1S3 ACTG2 TGFBR2 NFASC RBKS RAB6B TRAPPC6A STK40 E2F1 POPDC1 PALM3 ETV4 DMBT1 SPHK1 CYRIB MEGF6 DRAXIN SCRN1 COQ7 OXTR CAPSL SLC38A4 TRIB2 FAM168B SERPINA1 FAM111B PNMA8A PITX1 MINAR1 C3AR1 SPG21 CPA3 MED21 SFN TMEM47 FBXO2 GCK CTSW CDK2AP1 TNFSF8 ADCK2 KRT81 RASSF8 SCAF1 STRA6 CNOT7 COL6A3 GPRIN1 AMY2B SCN9A LGMN FOXC1 MAMSTR ZDHHC11 GALR2 UCN2 SP6 EBI3 PSG6 CRK HES2 RGS7 CYP4V2 NRAS PTPRU SAMD3 RND3 CSDC2 ARL4D CFAP45 COLEC12 GRWD1 RAPH1 CCDC80 FAIM2 MRPL45 ARHGAP20 G3BP2 PCSK7 TNFSF15 SMAP1 HOXA13 ARL13A EIF3B NBEA SPTB TSEN15 LYPD6 PDSS1 KIF5C TCP11L2 B3GNT5 PRSS8 IL23A SOWAHD RAB37 IL27RA GLYCTK TMIE IGFBP1 TUBAL3 RPTOR PRCD SLC7A2 MBTPS1 ST6GAL2 ART5 ADAMTS4 FOXE1 TNIP1 DRGX IL11 COL5A3 CDH1 CAND2 SOX4 CACNA2D4 PTAFR RNF122 MLKL SYNPO2L PLEKHH1 SLC5A10 MUC2 TSLP IL17B MSRB3 HSP90AA1 ANK2 IL15RA CHADL GABPA SCNN1A LRRN4CL IL4I1 TMEM132A AMER1 PLAU KRT8 ITGA5 ANGPTL4 SERPINA9 HLA-F RGPD3 KAT5 PNMA6A PTN STMN1 WFDC3 DOK3 ACER2 SOCS5 CBX2 SCG5 GREM2 HLX TNFRSF9 ABCC3 PPP1CC ARID3B SSTR1 C4BPB SOCS7 TMEM156 ACVR1C MKNK2 PTPN22 HGF ABCC2 PTPMT1 MUSK UNC5B RAB36 GALNT11 VIT COL16A1 RAB3IL1 B3GNT9 TMEM144 CD82 CSF2 FST TMSB15A TRMT9B PTGER3 CTSS LURAP1L EPB41L1 CYSRT1 CCRL2 EEA1 HAS2 MAB21L2 NEURL1B DDX10 PLAAT4 SIMC1 SCN3A UNC119B MYMX HEY1 ZNF135 C6orf52 CASTOR1 MASP1 NGRN FAT3 PADI3 LRP3 MACC1 XKR9 PRUNE2 CEACAM1 LARP4 NTN4 PGF CCL2 AKNAD1 NLRP10 LTBP2 ZG16B SMKR1 CLIP3 SEMA3E IGFBP3 NYAP1 ZC3H12A WWTR1 VAMP7 SNCA RIPOR2 GLS2 BANF1 SEC14L6 SRPRA STAG2 HLA-DOB ZC3H12B FRG1 ADRA2A MIEF1 EPPK1 MET RFXAP PHACTR3 DPYSL3 BCL2L11 ADAMTS5 FAM32A SAA2 PITX3 BLK CHAD YY2
Column: Data_Sheet_1.xlsx-Significant_DEGs_C_DOX_vs_I_DOX-Gene_name
Caption: fold change vs. control. All primer sequences used in the study are available in **Supplementary Table 1**  Click here for additional data file

Paper: PMC8415717
